Paper: PMC2917430
Source: Rummagene, which extracts columns of genes from supplementary tables. Genes are given as human symbols even where the study used another organism, and not in the table's order.

Column: 1476-4598-9-200.nxml--Gene_Symbol
Caption: that of HO-1 both in BeWo LMP cells and in 190 human tumors (Fig. **2**)  HO-1 target genesADAM8AGPAT2MICBST3GAL2SLC7A1HSD17B1MMP2IFI30COL21A1ALPPL2CRIP2BGNTGFB1PXDN
Genes (14): ADAM8, AGPAT2, ALPG, BGN, COL21A1, CRIP2, HSD17B1, IFI30, MICB, MMP2, PXDN, SLC7A1, ST3GAL2, TGFB1

Column: 1476-4598-9-200-S1.XLS-Tabelle1-Gene_Symbol
Caption: We used gene expression profiling to determine the genome-wide effect of HO-**1**  Additional file 1Transcriptional signature of HO-1 in BeWo choriocarcinoma cells. The data provided represent the 214 differentially expressed genes with statistical significance (adjusted p-value < 0.05) between HO-1 expressing control ('LMP') cells and cells deficient in HO-1 ('miHO-1')  Click here for file
Genes (156): A4GALT, ACP5, ACY1, ADAM8, AGPAT2, AGTPBP1, ALPG, ALX1, ANAPC4, APOE, ARHGAP42, ASIC1, BCL6, BGN, BNIP3, BRDT, CAB39L, CACNB2, CAMK2D, CD24, CLCC1, CLCNKA, CLEC11A, CLNS1A, COBLL1, COL21A1, CORO1A, CPED1, CPNE3, CRIP1, CRIP2, CSPP1, DAAM1, DENND4A, DOCK5, DPYSL5, ECM1, ERBIN, FMNL1, FSD1, FZD3, GALNT7, GOLM1, GPX8, GUCY1A2, H2AC25, HBE1, HEY1, HLA-G, HMOX1, HOOK1, HSD17B1, HSPA1A, IFI30, IGF2, INTS4, KDM5B, KIF14, KIF18A, KPNA4, LAYN, LGALS3BP, LRP2, MALT1, MDM4, MICB, MIS18BP1, MME, MMP2, MPC2, MPDZ, MRPS28, MVP, NADK2, NBPF10, NEDD4L, NLRP7, OTUD6B, P4HA1, PAQR7, PATJ, PCMTD1, PCNX4, PDCD4, PEG3, PIP4K2A, PIP4P2, PLS1, PLTP, PLXDC2, POLK, PPM1H, PRKD3, PRTG, PSTPIP2, PXDN, RESF1, RPF2, RPSA, RRAS2, SGK3, SLC16A3, SLC30A2, SLC34A2, SLC35G6, SLC38A1, SLC68A1, SLC7A1, SLN, SMAD1, ST3GAL2, TAF1D, TAP1, TAP2, TFF1, TGFB1, TMEM123, TMTC2, TMUB1, TNFSF10, TPD52L1, TPK1, TPP1, TRIM44, TRIM6, TRPV2, TSPAN5, TTC3, TXNIP, URI1, USP13, VGLL1, VPS13B, XAGE3, ZBTB1, ZC3H11A, ZFAT, ZMAT3, ZNF121, ZNF146, ZNF189, ZNF253, ZNF260, ZNF415, ZNF440, ZNF468, ZNF480, ZNF566, ZNF611, ZNF644, ZNF761, ZNF780B, ZNF799, ZNF808, ZNF83, ZNF845
